Source: Rummagene, which extracts columns of genes from supplementary tables. Genes are given as human symbols even where the study used another organism, and not in the table's order.

Genes (11): CYP3A4, SHBG, CYP17A1, CYP21A2, CYP11B1, SCARB1, BCL2, NR5A1, CYP11A1, HSD3B2, ABCG1
Column: cancers-16-04061.nxml-Table_2-Gene

Paper: PMC11640523
